Source: Rummagene, which extracts columns of genes from supplementary tables. Genes are given as human symbols even where the study used another organism, and not in the table's order.

Genes (13): CCL8 CRNN CXCL10 CXCL17 FASLG ICOSLG IFNGR1 IL12B KITLG KLK11 MSLN SEZ6L WFDC2
Column: 41598_2018_Article_20794.nxml--Variable

Genes (101): ABL1 ADA ANXA1 AR AXIN1 BDNF CA9 CCL11 CCL19 CCL20 CCL23 CCL25 CCL28 CCL3 CCL4 CCN1 CD160 CD207 CD244 CD27 CD40 CD48 CD5 CD6 CD70 CDCP1 CEACAM1 CEACAM5 CPE CRNN CST5 CTSV CX3CL1 CXCL1 CXCL10 CXCL11 CXCL13 CXCL17 CXCL5 CXCL6 CXCL9 DLL1 DNER EGF EPHA2 ERBB2 ERBB3 ERBB4 FADD FASLG FCRLB FURIN GPC1 GPNMB GZMB GZMH HGF ICOSLG IGF1R ITGAV ITGB5 KITLG KLK11 KLK13 LTA LY9 LYN LYPD3 MIA MSLN NECTIN4 OSM PODXL PPY RET RSPO3 S100A11 S100A4 SCAMP3 SDC1 SEZ6L SIRT2 SLAMF1 SPARC SULT1A1 TCL1A TLR3 TNFRSF11B TNFRSF19 TNFRSF4 TNFRSF6B TNFRSF9 TNFSF10 TNFSF11 TNFSF12 TNFSF13 TNFSF14 TXLNA VIM WFDC2 XPNPEP2
Column: 41598_2018_20794_MOESM2_ESM.xlsx-Results_Linear_mixed_models-Unnamed_0
Caption: Of the **1**  Supplementary Dataset 1

Genes (102): ABL1 ADA ANXA1 AR AXIN1 BDNF CA9 CCL11 CCL19 CCL20 CCL23 CCL25 CCL28 CCL3 CCL4 CCN1 CD160 CD207 CD244 CD27 CD40 CD48 CD5 CD6 CD70 CDCP1 CEACAM1 CEACAM5 CPE CRNN CST5 CTSV CX3CL1 CXCL1 CXCL10 CXCL11 CXCL13 CXCL17 CXCL5 CXCL6 CXCL9 DLL1 DNER EGF EPHA2 ERBB2 ERBB3 ERBB4 FADD FASLG FCRLB FURIN GPC1 GPNMB GZMB GZMH HGF ICOSLG IGF1R ITGAV ITGB5 KITLG KLK11 KLK13 LTA LY9 LYN LYPD3 MIA MSLN NECTIN4 OSM PODXL PPY RET RSPO3 S100A11 S100A4 SCAMP3 SDC1 SEZ6L SIRT2 SLAMF1 SPARC SULT1A1 TCL1A TGFA TLR3 TNFRSF11B TNFRSF19 TNFRSF4 TNFRSF6B TNFRSF9 TNFSF10 TNFSF11 TNFSF12 TNFSF13 TNFSF14 TXLNA VIM WFDC2 XPNPEP2
Column: 41598_2018_20794_MOESM3_ESM.xlsx-Results_by_case_status-Unnamed_0
Caption: 1a, Bonferroni-adjusted P < 0.05. Estimated parameters for significant associations are presented in Table **2**  Supplementary Dataset 2

Paper: PMC5797131
